Paper: PMC11282307
Gene lists read by software from the paper's tables and supplementary files (Rummagene). Names were converted to human gene symbols, whatever the organism studied; row order is not kept.

Column: 41522_2024_535_MOESM1_ESM.pdf-1-Unnamed_0
Genes (29): CXCL3 CA4 FPR2 PDK4 DNAJB9 PTX3 PFKFB3 HAS1 FAM89A CCL2 CDC42EP3 CLEC4D ARRDC3 CLEC4E DLG5 INHBB HES1 CCM2L MSMB EFHC2 MMP10 HMGN5 GADD45B IL18RAP NANOS3 ANPEP GUCY2C VSIG4 FFAR2

Column: 41522_2024_535_MOESM1_ESM.pdf-2-IL1R2
Genes (31): S100A9 IL1RN ITLN1 MYRF MAFF FADS1 GPR153 ST8SIA1 C1QC MS4A7 BTG2 ZNF256 EOMES IDO2 PDE4D MGST1 RUNX3 N4BP3 CLEC4A GPR180 PDE6H FRMPD3 SEMA4C KLF12 MATK SLC26A8 IL1B S100A8 OPLAH TUB SGK1

Column: 41522_2024_535_MOESM1_ESM.pdf-3-HSPH1
Genes (39): GALNT9 NUDT11 ADGRG1 SCUBE3 AFAP1L2 SAMD3 PCDH1 NCR1 FASLG GPR68 SCUBE1 VANGL1 SCAMP5 MCOLN2 KIAA1671 CLIC5 CLDND2 GPT2 IL12RB2 CHST6 GZMA GFI1 CMA1 KLRB1 IL2RB HEG1 GZMB PRF1 ENPP4 KLRK1 TBX21 JAKMIP1 PGAP1 NKG7 GNLY RGS9 VASH1 KLRD1 PPP2R2B

Column: 41522_2024_535_MOESM1_ESM.pdf-4-Unnamed_0
Genes (6): RXRG ALKAL2 SLC5A3 C1orf21 PDGFRB SH2D1B

Column: 41522_2024_535_MOESM1_ESM.pdf-38-IL1β
Genes (10): IL1R2 CLDND2 MMP10 IL18RAP GAPDH PDGFRB ADGRG1 SLC5A3 ATP1A3 GPR68
